Gene lists read by software from the paper's tables and supplementary files (Rummagene). Names were converted to human gene symbols, whatever the organism studied; row order is not kept.

Genes (40): DAAM2, SSX5, SYNPO2, CNN1, DYRK1A, TPM2, CCL2, PEG3, HSPB6, STAM, SLC22A17, MON2, ACVRL1, LZTS2, E2F7, SLC66A2, RBPMS2, PGM5, MYCN, PIP5K1C, SELENOW, COX7A1, B3GNT8, CCNG2, FHL1, TAGLN, DHPS, MYH11, SYNM, NYNRIN, INTS6, IL17RC, RGMA, CTSF, PTGIS, TIA1, DACT3, FBXO31, TGFB1I1, PPP1R14A
Column: 12916_2021_2044_MOESM3_ESM.docx-1-Gene
Caption: Ethnic background for Phase 1 participants were as follows: 18**3**  Additional file 3: Table S1. Full list of diagnoses in recruited participants. Table S2. Top 50 ranked genes in PHASE 1. Table S3. Top 50 ranked GO terms enriched in PHASE 1. Table S4. Candidate genes positively associated with 25-OHD level in the GO term ‘regulation of cell migration’ and published evidence of tumour suppressor/ biomarker activity. Table S5. Candidate genes positively associated with 25-OHD level in the GO term ‘regulation of programmed cell death’ and published evidence of tumour suppressor/ biomarker activity. Table S6. Association between relevant genetic variants and 25OHD fold-change after supplementation. Table S7. Direction and magnitude of effect in candidate genes with expression change after supplementation. Table S8. Top ranked Enriched GO terms after vitamin D supplementation. Table S9. Enrichment of candidate GO terms after supplementation in RNAseq data. Table S10. Characteristics of participants with rectal mucosa response to supplementation. Table S11. AUC values for blood biomarkers of rectal and blood response in the SCOVIDS and BEST-D studies. Figure S1. Gene-set enrichment plot for enrichment of candidate genes associated with 25-OHD level in those undergoing vitamin D supplementation. Figure S2. GO terms enriched in PHASE 1 and PHASE 2. Figure S3. Receiver-operator curve for putative blood biomarkers and rectal mucosal response to supplementation

Genes (11): FAM107A, FOXO4, DDR2, ACVRL1, BCAR1, CAV1, NBL1, LRP1, JUP, MYO1C, FOXF1
Column: 12916_2021_2044_MOESM3_ESM.docx-3-Gene

Genes (9): BAK1, MAP3K11, HSPB6, TNFRSF1A, HIPK2, BCAR1, PPP1R10, LRP1, CXCL12
Column: 12916_2021_2044_MOESM3_ESM.docx-4-Gene

Genes (44): PPP4R3B, ACAP2, PLCD3, TOR4A, ZBED5, RBM42, SNX21, PRRT1, NAA60, ZNF444, BCL3, BATF2, PCYOX1, CDC16, NKX2-3, OAF, TOPBP1, SSBP3, DCHS1, LMF2, TMUB1, CD34, PAXBP1, DUS2, PMPCB, PPP1CC, ZDHHC6, TMEM184B, TBC1D10B, MRPL38, HIPK2, NFIX, TMEM119, IRF2BP1, MLLT10, HCFC1R1, DDR1, TMEM184A, TMEM45B, PEG3, ACKR1, BLTP3A, CES2, SHC1
Column: 12916_2021_2044_MOESM3_ESM.docx-6-Unnamed_1

Genes (5): PPP1CC, DDR1, SNX21, HIPK2, PPP4R3B
Column: 12916_2021_Article_2044.nxml--Gene
Caption: in the 49 genes taken forward for biomarker discovery was seen (R=0.64, P = 5.6**3**)  Genes prioritised from Phase 1 correlative dataset modified by supplementation in NM with evidence of potential biomarker utility in PHASE 2 and BEST-D trialCoeff.SMEK2HIPK2PPP1CCSNX21DDR1

Paper: PMC8330024
